Gene lists read by software from the paper's tables and supplementary files (Rummagene). Names were converted to human gene symbols, whatever the organism studied; row order is not kept.

Genes (155): AEBP2, ALKBH8, ASH2L, BACC1, BCDIN3D, BUD23, CBLL1, CBX5, CHD8, CLNS1A, CMTR1, CMTR2, CXXC1, DIMT1, DNMT3L, DPY30, DYDC1, DYDC2, E2F6, EED, EMG1, EPOP, ERH, EZH1, EZH2, FBL, FBLL1, FDXACB1, FTSJ1, FTSJ3, HCFC1, HCFC2, HDAC2, HDAC9, HEMK2, HENMT1, INO80C, JARID2, KANSL1, KAT8, KDM6A, KDM6B, KMT2A, KMT2B, KMT2C, KMT2D, LAS1L, LCMT2, MAX, MCRS1, MEN1, MEPCE, METTL1, METTL14, METTL15, METTL16, METTL25B, METTL2A, METTL2B, METTL3, METTL4, METTL5, METTL6, METTL8, MGA, MRM1, MRM2, MRM3, MTF2, NCOA6, NOP2, NSUN2, NSUN3, NSUN4, NSUN5, NSUN6, PAGR1, PAXIP1, PCIF1, PELP1, PHF1, PHF19, PHF20, PRDM4, PRMT1, PRMT5, PRPF31, RAMAC, RBBP4, RBBP5, RBBP7, RBM15, RBM15B, RIOK1, RNF2, RNMT, RUVBL1, RUVBL2, SAMTOR, SENP3, SETD1A, SETD1B, SIRT1, SNRPB, SNRPD1, SNRPD2, SNRPD3, SNRPE, SNRPF, SNRPG, SUZ12, TAF1, TAF4, TAF6, TAF7, TAF9, TARBP1, TEX10, TFB1M, TFB2M, TGS1, THUMPD2, THUMPD3, TRDMT1, TRIM37, TRMO, TRMT1, TRMT10A, TRMT10B, TRMT10C, TRMT11, TRMT112, TRMT13, TRMT1L, TRMT2A, TRMT2B, TRMT44, TRMT5, TRMT6, TRMT61A, TRMT61B, TRMT9B, TYW2, TYW3, UTY, VIRMA, WDR4, WDR5, WDR5B, WDR77, WDR82, WTAP, ZC3H13, ZCCHC4, ZNF335
Column: aging-16-205837-s002.xlsx-Sheet1-Supplementary_Table_2_The_156_methyltransferase-related_genes_from_MsigDB

Genes (13): CBX5, CLNS1A, CXXC1, ERH, JARID2, MCRS1, METTL3, METTL8, MRM3, PRMT1, PRPF31, RBBP7, TAF4
Column: aging-16-205837-s004.pdf-2-mRNA

Genes (5): CMTR1, DPY30, RBM15B, RUVBL2, TRMT44
Column: aging-16-205837-s004.pdf-4-RBM15B

Paper: PMC11164517
